Paper: PMC9822106 (part 130 of 178)
Source: Rummagene, which extracts columns of genes from supplementary tables. Genes are given as human symbols even where the study used another organism, and not in the table's order.

Column: pcbi.1010761.s009.xlsx-Epi_GEMs-V5675
Genes (37): TLR10, UCHL1, MMP2, ATF5, CD55, ITGAX, PRRT2, STAT4, KCNK12, CD4, FAM169A, ANKS1B, KLHDC7B, MT2A, LFNG, KLHL17, TLR1, ETV1, BACE2, SUMO4, COL6A3, APOBR, BLK, ADGRE2, ZNF117, SMARCD3, DPF3, TYMS, SEMA3A, DEFB1, ZSCAN16, CXCL6, TP53INP2, ZNF429, TNIP3, ZNF441, CBFA2T3

Column: pcbi.1010761.s009.xlsx-Epi_GEMs-V5676
Genes (37): DEFB4A, AMTN, DCN, ZNF439, RIPK3, COL3A1, ASPN, TGFBR3, ZFP30, LTF, HEG1, YJEFN3, PXYLP1, ASPHD2, IL11RA, FTL, PYHIN1, MATK, FOXO4, NCF4, ADAMTS2, PADI4, CATSPERG, PTPN22, CCNA2, ECM2, SPRR2E, CCL23, LAMP3, TCAF2, TPSAB1, NBPF19, INPP4B, PLA2G2A, CXCL11, KLHL17, SLAMF1

Column: pcbi.1010761.s009.xlsx-Epi_GEMs-V5677
Genes (42): ZBTB16, KLHL17, MAP4K2, ZNF831, CSF2, HOXB2, LGALS3, RNF157, ZNF738, TBX21, GSTA1, ZKSCAN8, S1PR2, GATD3, TCN2, LRP2BP, SLA, PDE6G, KRT7, ST6GAL1, VSTM1, NID1, LIPH, TCAF2, CXCR6, IL18RAP, FRS3, TREM1, KPNA5, PTTG1, CD101, IFI30, APOLD1, PMP22, NTRK1, DUOX2, MS4A6A, MDK, MGLL, TMEM200A, JCHAIN, SMIM5

Column: pcbi.1010761.s009.xlsx-Epi_GEMs-V5678
Genes (42): GABARAP, KCNMA1, PROSER3, LRRC75A, ELF3, ZBP1, FBP1, SPOCK2, ATP7A, CES4A, MFAP4, SST, B3GAT1, STXBP6, GBP5, LEPR, TPSB2, DENND1C, ZNF665, OTUD7A, ST3GAL2, COL4A2, SERPINB7, SIRPA, TLR2, P2RY8, KLHL17, XYLT1, ITIH5, SLC14A1, HBA1, PMEPA1, ZNF493, PDE4A, TMPRSS11D, CES1, MAFB, ACSL6, SERPINB4, C5AR2, C12orf42, CXCL11

Column: pcbi.1010761.s009.xlsx-Epi_GEMs-V5679
Genes (40): ABCC10, H4C5, MAN1C1, MACC1, PROX1, FAM110D, GPR35, APLNR, TMPRSS11B, ZAP70, ULK4, KLHL17, ITGA10, PDPN, CALCRL, ZNF439, FILIP1, SULT1B1, IKZF3, TMPRSS6, PEAR1, ZDHHC2, TVP23C, ADAP1, NSG1, COL1A2, CCR5, DYRK1B, PAGE2, LTB4R, EPB41L3, FCMR, TOX, ZNF160, SLC11A1, H4C16, NBPF10, CD80, MMP19, RSKR

Column: pcbi.1010761.s009.xlsx-Epi_GEMs-V5680
Genes (42): CEP120, MORN3, CEP85L, BACH2, SLC16A13, UBAP1L, KLHL17, CCL11, TKTL1, TIGIT, NUP210, PLAC9, RASA3, ALPL, OMA1, GPR65, CCR4, TNNT3, CD79A, AKAP5, PIP5K1B, CTSG, CD86, USP9Y, PDK4, ZNF573, TESPA1, WNT2, WBP1, GPR18, UCN, PGBD2, SLX4, PTP4A3, SLFN11, S1PR3, TMEM100, ACACB, LIPA, MRGPRF, ELAPOR1, HASPIN

Column: pcbi.1010761.s009.xlsx-Epi_GEMs-V5681
Genes (37): FCAR, LYG2, ZNF527, PLCB1, STAG3, TUT1, KLRG1, RGS5, CST7, DPP4, BTK, KLHL17, ADAMDEC1, BDKRB2, ADGRE1, PCDH17, TEP1, GATA3, AUTS2, IGSF22, ITPRIPL1, NRROS, JAK3, ATP1A3, IFNG, RFTN1, OLFM2, ACVRL1, STRADA, SERP2, NOD2, AMT, SORBS2, LY96, KIR3DL1, TMT1A, ODAD3

Column: pcbi.1010761.s009.xlsx-Epi_GEMs-V5682
Genes (35): SEMA7A, FGF4, BCAM, MTA2, NLRP12, AZGP1, RAB30, INHBA, ZNF419, DISC1, COL14A1, IL18RAP, MS4A7, ARK2C, ZFYVE28, RHEX, SULT2B1, ARHGEF15, ZNF606, ENTPD4, MS4A2, TNFRSF1B, PHACTR1, NBPF9, AGER, TP53INP2, GOLGA7B, FRAT1, DERL3, ACSL6, CCN2, GRK5, CNN3, CBFA2T3, KLHL17

Column: pcbi.1010761.s009.xlsx-Epi_GEMs-V5683
Genes (39): ALDH2, DFFB, BMF, ZNF211, HAS2, FRAT1, ADGRG3, MACC1, PTPRS, CD40LG, DUOXA2, ZNF525, H2AC25, S100B, CYP4V2, FAM169A, PEAR1, TOR4A, CDH6, SCEL, BEX3, AKAP12, KLHL17, DIAPH2, EREG, BIRC5, JAM2, MMEL1, AIF1, CACNB1, SHISAL2A, TMEM71, FCRL1, NRG1, MAP1A, ST8SIA4, CUL9, OSGEPL1, VNN1

Column: pcbi.1010761.s009.xlsx-Epi_GEMs-V5684
Genes (39): TIGIT, HBA1, KLRG1, LGR6, TKTL1, IL33R, AGAP2, PLAU, TREM2, FGFBP3, FBLN7, SFRP1, SYNE1, TMEM255B, SPINK5, TINAGL1, KLHL17, TAL1, CXorf65, DPP4, GTF2IRD2, FRY, CCR4, PPP1R21, TASL, PTHLH, GPR27, RGS2, SERP2, LIPH, ELN, RASGRP1, EMILIN2, CABP4, ICAM1, CYGB, POU2F2, ATP8A1, SELP

Column: pcbi.1010761.s009.xlsx-Epi_GEMs-V5685
Genes (38): MS4A1, KLHL17, SLCO4A1, FYCO1, CCDC152, PDE6B, ZNF430, C5AR1, MACC1, ALDH2, TNNC2, GGT5, SLC16A7, DLG4, PTGDR, PABIR3, ODAPH, DST, FBLN7, LCN2, IRAK3, ZNF432, TIMP2, CKM, RGPD5, SDC2, NAP1L5, MMP7, TNFSF4, DEFB1, TMEM200A, PCLAF, UBE2V1, RBP5, COL5A3, F8, DIO2, TIE1

Column: pcbi.1010761.s009.xlsx-Epi_GEMs-V5686
Genes (33): ZNF831, HSH2D, MEOX1, SLC1A7, ZNF529, SERPINE1, UTS2, CD22, ETV1, H2AC20, TCP11L2, CD160, CCL3, GIMAP5, IGFBP2, ITK, KLHL17, SNX20, TOX2, IQCN, CD300C, CLDND2, LGALS1, WDR54, COL15A1, SNAI3, STAC3, ESM1, ALDH5A1, NTRK2, PFKFB4, CRCT1, ALOX5

Column: pcbi.1010761.s009.xlsx-Epi_GEMs-V5687
Genes (38): NTS, NCF4, TTC16, SAA2, PCDH1, ARMH1, WBP1, TMSB15B, PPP1R14A, DGLUCY, ARHGAP29, MMP10, HPGD, POU2F2, FLT1, NUPR1, MPZ, NLRC4, SOBP, KLHL17, RIC3, BLK, NFATC2, PTGER2, CXCR3, ZNF708, ARMC7, ZNF624, MASP1, C2CD4B, FAM221A, GAPT, RASSF6, KIR2DL3, CCR10, GZMH, PRICKLE4, CCR6

Column: pcbi.1010761.s009.xlsx-Epi_GEMs-V5688
Genes (36): SPRR2E, NUP210, NLRP2, SLC7A11, RASA3, SOD3, ACTB, CEP85L, MYEF2, B3GAT1, ZBTB34, ZNF615, CD36, CYYR1, CATSPER1, PELI2, MMP1, KLHL17, SLC16A10, ZNF254, CASD1, SLC39A8, SH2D1B, IKZF4, IL36RN, COL10A1, GPX1, SPRR2A, INAFM2, COLGALT2, GPRASP1, ACKR3, SVIL, VNN2, GAS6, SLC1A7

Column: pcbi.1010761.s009.xlsx-Epi_GEMs-V5689
Genes (37): EIF4E3, GPR27, NFAM1, NRGN, GRAP2, TXK, FILIP1, FTL, SORBS2, ZFP82, SCN3B, KIR3DL1, NFE2, EGR2, PTGIR, SPINK5, MMP7, THBS1, NOXA1, KLHL17, PLCB1, UTY, FXYD1, FBXW8, YPEL4, DNAAF1, PSCA, CDYL2, STXBP4, COX7A1, CNEP1R1, LYAR, OLR1, ANPEP, BIRC3, KLHDC7B, CHIC1

Column: pcbi.1010761.s009.xlsx-Epi_GEMs-V5690
Genes (36): OLFML2B, UBASH3B, FAR2, IL2, CCL18, TF, CXCL13, ITPRIPL1, PLXDC2, MDC1, KLHL17, ADGRL2, PMP22, CHI3L2, TTC21B, ZFP82, CARF, ACTB, FRS3, ANPEP, TFF3, PCED1B, ATP5MGL, SEMA7A, SAMD9L, ZNF254, ASPN, KRT4, MYH11, DPF3, CD5, CXCR5, KCTD21, TRIOBP, SQLE, RBP5

Column: pcbi.1010761.s009.xlsx-Epi_GEMs-V5691
Genes (39): GSDMB, MAN1A1, AMN1, EEIG2, ZNF182, COG1, RCBTB1, KLHL17, APOBEC3H, SETBP1, BMF, SORBS2, ELN, ABAT, NCR1, TAGLN, MGST1, GUCY1A1, MBOAT1, PDZK1IP1, MS4A4A, TOR4A, F2R, FCRL6, GTSF1, HOXD8, TF, URGCP, HP, SAMD3, SPRR2E, FAM228B, TM4SF18, TTC16, SPOCK2, TNFSF14, LGMN, FRAT1, KCNE4

Column: pcbi.1010761.s009.xlsx-Epi_GEMs-V5692
Genes (42): KLHL17, CRACR2A, CD5, EHF, CCL20, IGFL2, TRIM46, GDF15, TYROBP, GPR84, SERPINA1, FAM184B, AMTN, GPR160, ICA1, PABPC3, EFHC1, ZNF606, POSTN, DENND1C, ZNF799, BANK1, ZNF546, TBX21, LAMA4, GRN, CXCR6, APBB1, NCCRP1, KLRG1, TTN, STMN1, PITPNM2, HHEX, PLAG1, DERL3, KRT81, LY9, TGM2, TFR2, ZNF568, ICOSLG

Column: pcbi.1010761.s009.xlsx-Epi_GEMs-V5693
Genes (41): SOSTDC1, CLDN11, AJM1, SBSN, CD163, NCF2, CLEC4D, JAKMIP2, TIMD4, FCRL3, WNT10A, SRGN, PI16, FCHO1, MMP13, PRAM1, KLHL17, ZNF793, GRAP, ITM2C, ERMN, NTS, TLR4, RLN2, IL10, ZNF48, ADGRG5, CX3CR1, RLN1, RGL4, TNIP3, ARAP3, S1PR1, BANP, SEL1L3, TIMP2, SERPINB3, CCL4L2, ARHGEF40, NCR1, LEAP2

Column: pcbi.1010761.s009.xlsx-Epi_GEMs-V5694
Genes (35): FCMR, NTNG2, CASS4, SYP, KLRG1, KLRK1, FASLG, SIGLEC5, LGALS1, TAMALIN, ARHGAP25, SATB1, PAEP, IL33, PLAUR, KRI1, ACKR3, SCG5, LASP1NB, KIAA1958, NPL, GPC3, AKAP12, USP51, VSTM1, IL22, PCBP3, MYBL1, NFE2, GPD1L, PTPRO, STS, TMEM182, KLHL17, H6PD

Column: pcbi.1010761.s009.xlsx-Epi_GEMs-V5695
Genes (37): CTSG, ZNF467, GJB6, TMEM86B, GOLPH3, JAKMIP2, FIBIN, LRRC27, GOLGA8Q, ITGAM, LGR6, KLHL17, PLTP, TMSB15B, MTM1, SMAD9, SHISA2, MATK, ZBTB16, ARMCX5, EDNRB, PREX1, ARK2C, C2CD2L, ADGRF5, CLEC5A, IL36G, TPCN1, ACTR3B, NOTCH4, ACKR1, SLC24A4, RASSF2, RIC3, NPPC, CCDC88A, PRDM1

Column: pcbi.1010761.s009.xlsx-Epi_GEMs-V5696
Genes (41): STRIP1, FTH1, ZG16B, GOLGA7B, ITGAX, PDZD4, CSF1, APOD, SMKR1, PPP1R16B, ZNF318, ZSCAN16, MARCKSL1, TTN, SERPINB7, CATSPERG, ZNF468, CLEC7A, B3GNT7, JCHAIN, CD177, KLHL17, COL5A1, KLRB1, NLRP1, SPMIP8, SETBP1, CDH5, TMEM255B, IL11RA, IFNG, PCSK5, RARRES2, MAN2B2, SLITRK4, GZMM, FCRLB, IQSEC1, POC5, IL12RB2, CLEC5A

Column: pcbi.1010761.s009.xlsx-Epi_GEMs-V5697
Genes (44): DES, RGS18, EPB42, COLEC12, KLRB1, GPR146, NPC2, USP9Y, PPIAL4G, C1S, GAS7, FRS3, ZNF600, MAOB, DENND1C, ZC3H12D, SPRR2G, KBTBD11, MEMO1, FHOD1, SERPING1, FBXO41, SLAMF1, FAM174B, SIRPG, ASPM, GZMB, MBOAT1, CA11, KLHL17, LRRC2, SEMA3B, USP6, TASL, CST7, SATB1, GATD3, ZNF284, CSF3R, CCDC50, SST, OTUD7A, WDFY4, GPR18

Column: pcbi.1010761.s009.xlsx-Epi_GEMs-V5698
Genes (36): GZF1, PECR, GNG7, KRABD2, PPM1L, COL18A1, ZNF563, DAPK1, KLRF1, MS4A1, IL9R, CCRL2, DENND1C, ALDH2, KLHL17, IGFBP5, CD3G, AURKB, RNF125, PDE3B, TENT5C, MNDA, MITF, FAXDC2, CD36, MAP7D3, PYHIN1, SH2B2, ADAMTS9, DDX51, SLC16A10, TNNC2, ISLR, SLC6A14, UPK1B, WDR54

Column: pcbi.1010761.s009.xlsx-Epi_GEMs-V5699
Genes (38): FAAP100, TNIK, GPHRB, EMILIN1, PF4, ZNF10, MATN3, KIR3DL2, FRS3, CPNE5, PXDN, KRTDAP, FCN1, PDGFRB, TNNC1, TRIM52, IL1B, OSM, IL26, PDLIM3, TMEM176A, TNC, YPEL1, SPRR2G, INPP4B, ZNF230, GBP5, PYROXD2, BCL2, MORN3, ZNF675, MICA, PTGER2, PATL2, MNDA, TMEM100, KLHL17, H2AC25

Column: pcbi.1010761.s009.xlsx-Epi_GEMs-V5700
Genes (33): TXK, JADE2, LRRC26, CLEC11A, ASPHD2, CCDC180, DEGS2, APBA2, LILRB1, KCNE3, ZNF41, HRH2, GSPT2, KLHL17, GPX1, CMTM2, ZNF467, ARL11, PIP, FABP4, SMIM5, ZNF385A, CD300A, DRC12, PCOLCE, GRAMD4, MAP1LC3A, MINDY1, MEOX1, APOBEC3H, ZNF222, EOMES, LRRC17

Column: pcbi.1010761.s009.xlsx-Epi_GEMs-V5701
Genes (39): XCL2, DPP4, CLCN6, KLRC4, ZNF385D, GPC3, LY6G5C, TOP3B, FABP3, SLC51A, SH2D1B, IL24, ZDHHC2, IL36G, PROX1, PIGM, LYPD2, ZBP1, MICA, ZNF829, SLC39A8, KLHL17, TFPI, KIR2DL3, SRPX, S100B, GGT5, HOXD8, TLR4, CYTH3, HSPA1L, KLRD1, TMEM244, CDAN1, SCEL, ENPP4, ABAT, HCK, ERP27

Column: pcbi.1010761.s009.xlsx-Epi_GEMs-V5702
Genes (38): SP4, FZD10, PPIC, CP, ZGLP1, GSDMB, OSM, FAM13C, GRAP2, AK5, PEAR1, CFL2, IL33, EBI3, RETN, CIITA, ZNF512, TNFRSF8, STMN3, C1QTNF3, TRIM66, NFYA, EMILIN2, ZNF568, INPP5F, PTPRE, ZNF585A, PLXDC1, PYHIN1, GPR27, KLHL17, ZNF780B, ELK3, SESN3, CPNE8, TDRD9, GNB4, ITGAX

Column: pcbi.1010761.s009.xlsx-Epi_GEMs-V5703
Genes (42): PIK3AP1, TRIM52, CD33, DIAPH2, ZBTB39, LGALS7, FMOD, SLC46A3, LTB, PTGS1, ZNF430, TMPRSS11E, NCF2, COL5A2, TOX, LOXL2, CTSW, KRT80, ZNF43, THBS2, STARD9, IGFBP5, KLHL17, TMEM170B, SLC27A2, CARNS1, LILRA6, RHCG, PDGFRB, IL18R1, RBSN, ZNF626, ARHGEF15, CD300A, WFDC1, RFLNB, CD86, FASLG, FABP3, KIR3DL2, PHLPP2, MFSD8

Column: pcbi.1010761.s009.xlsx-Epi_GEMs-V5704
Genes (33): RFXAP, CIMIP2B, IL33, GALNT7, SIT1, ITGB2, ADAMTS6, PCNX1, DEFB1, HEG1, NPDC1, CEP85L, ZNF675, SLC27A2, TADA2B, MS4A2, FCER1G, ANO9, ADARB1, CABP4, ULK4, KLHL17, FCGBP, ZFAT, VSIG1, LAT2, PAGE2, SGPP1, MYL5, IGFBP7, RCSD1, MSMB, MS4A7

Column: pcbi.1010761.s009.xlsx-Epi_GEMs-V5705
Genes (33): NKG7, PLEKHB1, YPEL4, H4C3, SDS, SOWAHD, KLHL17, KLRC4, CDA, AJM1, MEF2C, MAN1A1, DPT, SPRR2G, STAB1, SLC49A3, NMUR1, OSM, PIK3AP1, RADX, DKK1, OLR1, TMEM131L, ASPHD2, MASP1, PLAC9, RPL7, TUBB2B, CBFA2T3, LY9, CCDC170, KLK6, ZFYVE28

Column: pcbi.1010761.s009.xlsx-Epi_GEMs-V5706
Genes (35): MT1F, ENPP2, NNMT, JAK3, FAM177B, KIR2DL3, ADHFE1, TGFBR3L, ENTPD1, SLC49A3, SYNJ1, IL24, SPRR2F, TPCN2, IL2RA, LAG3, MAN1A1, RNF157, GDF15, VMO1, STATH, KLHL17, PLTP, PTX3, NCF4, ZNF284, ADRB2, SLC7A7, ENHO, WBP1, OTUD7A, VSTM1, ACTG2, PCOLCE2, GPR171

Column: pcbi.1010761.s009.xlsx-Epi_GEMs-V5707
Genes (39): KLHL17, PDCD1, CXCL16, ZNF566, GPX2, ARHGEF40, POU5F2, GLT1D1, KLF8, ZNF280B, RAB11FIP1, FSD1, RPS29, PDGFRA, CASS4, ROBO4, FAM169A, DPEP2, TNIP3, NAALADL1, MYL11, RHOU, CD33, SDS, CLEC4D, PLVAP, S100A2, CD72, SH2B2, SNX20, ACSL6, ATP2A3, CXCL13, SULT1A3, HTRA3, NLRP1, COLGALT2, TLR1, WFDC1

Column: pcbi.1010761.s009.xlsx-Epi_GEMs-V5708
Genes (38): POMC, KRT78, ZNF429, F8, GALNT6, KCNQ1, PLA2G2A, WDR7, CYBB, FLVCR2, ZNF441, SCT, KLHL17, ZNF304, NNMT, WIPF3, RBP5, AMY2B, DSG3, TNFRSF1B, CYSLTR2, OXNAD1, SMAD9, CST6, LGALS7, C5AR2, GPA33, PDE9A, IL2RB, CPAMD8, TMEM244, PHACTR1, ABAT, KLRC2, SIT1, MFAP4, CD8A, ZNF345

Column: pcbi.1010761.s009.xlsx-Epi_GEMs-V5709
Genes (42): IGFBP5, PDE2A, LRRC69, CEACAM1, CD14, MYO1F, ZNF577, NNMT, MEOX1, CCDC180, TFR2, CPLX1, COL10A1, SMAD9, CXorf65, SIDT1, NUDT17, BTN3A3, ZNF708, FABP3, NAIP, GRK5, PELI2, PBX4, KLHL17, IL12RB2, GLIPR2, FOXP3, SLC7A5, STS, SLA, MYCT1, ZFP82, CLEC10A, CFH, CCL8, KCNE4, HRH2, TMPRSS2, STAT4, PLPPR2, ZNF528

Column: pcbi.1010761.s009.xlsx-Epi_GEMs-V5710
Genes (38): NAP1L2, KLHL17, TPSB2, TNNC1, COXFA4L3, SLAMF1, EPB42, CFB, SEMA3A, ETFBKMT, TSHZ3, CCDC136, GNG7, SLCO2A1, TESPA1, CEP126, MYCL, COL13A1, PARD6A, CD52, KCNE4, ZNF251, POMT1, PECR, CES1, ZNF879, PROCA1, TAMALIN, GNG11, HBB, ZNF461, ZFPM1, TFPI, AGR3, PTPRJ, TIGD7, CDH5, TTLL3

Column: pcbi.1010761.s009.xlsx-Epi_GEMs-V5711
Genes (40): KLHL17, SMARCD3, ZNF546, FMO5, THBS4, ZBTB49, SLC2A3, VPREB3, MAP1A, CP, ASGR1, TM6SF1, AMT, CD6, TRERF1, CCL2, TLR6, P2RY8, MEI1, MSLN, SFRP1, PXDN, PLEKHB1, SLC45A3, ALDH3A1, KIF13B, POU2AF1, PTN, KMO, IL2, FAM24B, PIGM, GAB2, GASK1B, EIF3C, SERPINB2, MYBL1, SEL1L3, SLAMF7, BLM

Column: pcbi.1010761.s009.xlsx-Epi_GEMs-V5712
Genes (37): ASPHD2, ADH7, SPMIP4, IL3RA, BATF3, NNMT, CSF3R, HMBOX1, FCGR1A, TNNC2, C2, LFNG, ADAM28, DLL4, SERPING1, MSMB, ATP8B2, DUSP23, MYL5, TOP2A, TMEM200A, LAG3, ABCA2, RASGRP1, GFI1, FGL2, PRDM15, CYP3A5, KLHL17, DLC1, PAGE2, KLHL25, TNC, ZNF557, FCSK, SLAMF1, SCN9A

Column: pcbi.1010761.s009.xlsx-Epi_GEMs-V5713
Genes (36): GZMK, MRC1, MATK, RGS4, METTL22, LYZ, ETFBKMT, ABCA4, HDAC9, FGL2, IL2, PLAC8, ZNF563, CCR7, NFAM1, TNFRSF21, TNFSF14, LPIN2, NIBAN3, HOXB2, AGR3, KLHL17, TNFRSF11B, ADAMTS10, PCDH1, CLIC5, FLT1, HEPHL1, ADAMTS1, ODAD3, ZNF680, VSTM1, PGLYRP2, ACRBP, IFFO1, PDGFRL

Column: pcbi.1010761.s009.xlsx-Epi_GEMs-V5714
Genes (37): LRRN3, CTSL, STRADA, ACVRL1, ZFP82, MAP3K12, NCAM1, SARDH, MT1G, RASSF2, CCDC141, APBA2, ZBED2, KLHL17, FUT8, SOD2, RAI14, ST3GAL2, TGM2, HSH2D, ADGRG5, FMOD, TASL, MESP1, TRAT1, SLC24A1, SPOCK2, FIBIN, PAQR6, APCDD1, PDCD1, MAPK8IP3, TIPE2, CP, SUMO4, LRRC37A2, MAML3

Column: pcbi.1010761.s009.xlsx-Epi_GEMs-V5715
Genes (42): FMNL3, MAP1LC3A, HAL, PIKFYVE, MEST, MILR1, ZNF525, ZNF808, MGP, MS4A6A, KLRK1, CD1D, PRCD, TMEM273, HOXD9, VPREB3, CPA3, ZSCAN18, NFE2L3, PYHIN1, CLIP4, SLC24A4, KLRC2, KLHL17, CDC20, CADM1, RNF157, IL26, TGM1, OSCAR, VSIG4, COL3A1, TMSB15B, ABI3, IGFBP6, CALCRL, PHF2, PRSS23, PRR12, CLEC4A, DAPK1, IL2

Column: pcbi.1010761.s009.xlsx-Epi_GEMs-V5716
Genes (36): YJEFN3, ZNF773, APOA1, RGS1, ZNF329, EGLN3, TIGIT, TCIM, TNNC2, COL14A1, APOBEC3H, GIMAP7, KRI1, FCN1, GPC3, KLHL17, CYBRD1, KLRD1, PCSK1N, MPP1, LRRK2, LMO2, ATAD2, MAPRE2, GLCCI1, PDE6G, DBF4B, ACP3, KRT75, SLC11A1, SPOCK2, OTOA, GRAP2, KCTD7, JCHAIN, COL10A1

Column: pcbi.1010761.s009.xlsx-Epi_GEMs-V5717
Genes (38): EPHA4, ZNF410, LTB, ZNF80, CACNA2D4, HASPIN, TYW1B, TNFRSF10D, TESC, PIK3CD, C19orf38, SH2D1A, KIAA0586, ITPRIPL1, TBC1D4, COL14A1, ACTG2, TNFRSF9, DUOXA2, KIR2DL1, APBB1, PRH1, PDLIM3, PPOX, MCF2L2, CD79B, ZNF829, KIR3DL1, KLHL17, ALOX5AP, MYADM, WBP2NL, GFI1, NPHP3, RGS1, MMP13, ARK2C, NFIB

Column: pcbi.1010761.s009.xlsx-Epi_GEMs-V5718
Genes (36): LST1, IL17RB, KLHL17, FZD3, SBSN, DUSP5, ZNF41, DRC2, NLK, DDX51, MYADM, ITGA5, IRF2BP2, RGL4, UBXN11, ZAP70, GHRL, CLCA2, TMEM200A, SYT5, SIGLEC7, HSPB8, TAS2R4, PIGR, GNG2, FAM117B, RTN1, TRABD2A, SLC25A35, LRP2BP, COL12A1, GPR183, ZNF554, PGLYRP2, PTGIR, SLITRK4

Column: pcbi.1010761.s009.xlsx-Epi_GEMs-V5719
Genes (39): LRRC2, ZNF445, LRP3, GPNMB, CCDC7, TDO2, LGALS9B, DMGDH, CTSL, RHCG, MAN2A2, FGF4, SPON1, MXRA5, IRAK3, PIGR, NCCRP1, LPL, TMEM158, VAV3, ANPEP, TGFBR3, KLHL17, ZNF430, TIMD4, TMPRSS11E, DRAXIN, SLC2A3, ZNF605, ADHFE1, VSIG1, ASRGL1, CEACAM5, CYP4F22, ZSCAN18, IL2RA, SLC25A35, TESPA1, GNS

Column: pcbi.1010761.s009.xlsx-Epi_GEMs-V5720
Genes (36): CYYR1, PRR4, TMEM88, APOA1, CMKLR1, TSPAN2, SMCO4, THBS4, SETD6, FGD4, KLHL17, FXYD6, ZNF419, ZFP82, ABTB3, ZNF841, SST, CEP128, KANK3, MPZ, KLRC2, DNHD1, SIGLEC5, CPA5, FRMD3, IL12RB2, FANCB, TDRD9, NOP9, SEL1L3, ALOX5, ZSCAN18, LRRC2, ABI3, MEI1, MMRN2

Column: pcbi.1010761.s009.xlsx-Epi_GEMs-V5721
Genes (34): CHCHD6, ARHGEF26, SLFN12L, CD70, NLRX1, TAF8, ABCD2, CD7, NFIB, ATG2B, SPRR2D, LRRK2, RASGRP3, CD96, RUBCNL, AGER, GIPR, EMB, GNS, UBASH3A, KLHL17, RNF130, RRM2, PDE6G, OSM, VSIG1, MYL1, RAMP3, C5AR2, WFDC1, COL1A1, RECK, EOMES, RPS27

Column: pcbi.1010761.s009.xlsx-Epi_GEMs-V5722
Genes (40): HDC, APAF1, IKZF4, GNGT2, SEMA7A, TESC, AOAH, PIK3CD, GSTA1, CD6, EMB, NLRP2, EHF, LAT2, CCDC191, CLIC5, CCL20, GRK5, MYH11, TMTC1, MVB12B, PDLIM3, SLC49A3, LY6K, CLDN5, ODAPH, LRP3, HIGD1B, PRKCE, MXRA5, DES, CACNA2D4, CDKN2C, KCNK5, FSD1, MMP3, TREM1, KLHL17, TMOD1, YPEL1

Column: pcbi.1010761.s009.xlsx-Epi_GEMs-V5723
Genes (35): MYLK, COL19A1, MMP11, B3GAT1, KLK10, CH25H, SGPP1, PEAR1, PPM1L, S100A4, POU3F1, CDK5R1, C1QC, LILRA6, CIITA, HLX, ZNF441, CD4, FCRL6, ZNF347, DNASE1, KAT2B, ZNF808, DUSP23, BRICD5, PDP2, ELN, SEMA3A, KLHL17, CRACR2A, GPR15LG, PIK3R5, MYL2, CEBPA, C3AR1

Column: pcbi.1010761.s009.xlsx-Epi_GEMs-V5724
Genes (38): ZNF566, CYYR1, SPINT2, FRMD4A, BACH2, TGM1, TMEM255B, KLHL17, ZNF780B, ENPP5, RASGRP3, CLEC4D, CDKN2A, MPP1, ZNF525, SCN3B, CEMIP, MAP3K12, TNIP3, KDM4C, KLK1, GPR27, SPTSSB, TTC21A, SMAD9, DRC2, CX3CR1, KIR2DL3, GBP5, DIO2, WIPF3, SULT1A1, INPP5B, FCRL6, HEG1, PLA2G6, SIDT1, CPNE8

Column: pcbi.1010761.s009.xlsx-Epi_GEMs-V5725
Genes (38): ZNF776, B3GAT1, KLHL17, DDX51, ANXA3, RENBP, SFMBT2, MPEG1, DRC2, LAG3, ADGRF5, PIP, ZNF107, THBS1, CLIC5, KCNA3, ANKS1B, GNGT2, NOTCH1, CR1, DCN, MMP3, FCGR3A, S100A6, PAEP, CD200R1, MUC4, ZNF525, AGAP9, SPN, ZNF182, FCER1G, PLCB2, FGFBP2, ZNF320, CDK5R1, NOTCH3, GCNT4

Column: pcbi.1010761.s009.xlsx-Epi_GEMs-V5726
Genes (36): CCR5, SPRR1B, PCNX1, DISC1, DPYSL2, PADI4, GPR183, SLC6A16, RIN3, CLDN3, KLHL17, IL2RA, SLAMF6, NCCRP1, CCDC7, STEAP4, CYSRT1, SLX1A, FABP3, CFP, KIR2DL3, SLC7A6, FAM78A, KIAA0825, EPG5, PCDH1, ZSCAN16, PCOLCE2, LY6G5C, GDPD1, ADGRE1, ZNF230, CD83, TMEM255B, ZNF726, IGFBP7

Column: pcbi.1010761.s009.xlsx-Epi_GEMs-V5727
Genes (34): PTGIS, SULF1, SCN1B, TIMD4, MMP19, CIMIP2B, SCG5, GDF15, GJB6, SFRP4, LGALS7, ZNF615, RADX, NAP1L5, NID1, ZNF253, CLEC4A, ASS1, DMKN, SERPINB2, C12orf42, ZNF571, MEST, TNS2, GDPD5, POU3F1, POMC, GPR15LG, TNFRSF9, GZMH, NLRP12, KLHL17, FDCSP, FBXO41

Column: pcbi.1010761.s009.xlsx-Epi_GEMs-V5728
Genes (40): NCR1, CALCRL, SCEL, SCT, TIRAP, DUSP23, HUS1B, GZMH, TRAPPC10, PCBP3, IL12RB2, ATXN7L2, GNG7, ADCY7, TP53INP2, COL15A1, CD300C, SPMIP8, GPR34, GDPD1, IL21R, BACH2, IL18R1, CD2, ELN, KLHL17, ZNF420, BCL2, SLC46A3, KRT15, INAFM2, HOXB4, ZEB2, IL2RB, VCAN, ZBTB32, CD1E, SLAMF9, NLRP12, KLRC1

Column: pcbi.1010761.s009.xlsx-Epi_GEMs-V5729
Genes (42): ZNF783, ADCY7, CSRP2, ST8SIA4, ZNF570, PGBD4, KLRC1, PRDX1, CPA3, PBX3, TAS2R14, AMZ1, ZNF816, NRF1, SLC24A1, CD180, MITF, GZMM, CD69, SLC9B1, FGD3, HLX, MAP3K7CL, KLHL17, TMEM170B, CAMK4, NCF4, IL17A, LAT2, HIGD1B, PLXDC1, ARID3B, ZBTB16, GRK5, NECTIN2, CXorf65, MEOX1, ELMO1, CRCT1, HTRA3, ETV1, CD8B

Column: pcbi.1010761.s009.xlsx-Epi_GEMs-V5730
Genes (40): GOLGA7B, ZNF440, SOWAHD, SLC25A20, CD27, ZBTB20, ZNF665, FXYD6, MSLN, GCSAM, DNASE1, ELN, SNX9, CHN2, FSD1, COL4A1, CYBB, L3MBTL3, CD200R1, WDR76, PPM1L, WARS1, SYNE3, TESC, MMP10, ICOS, JADE1, FXYD7, SATB1, SCIMP, KLHL17, RHOU, AKR1C2, SYNPO2, AZGP1, GBP3, GPA33, C11orf21, EPHB6, ZNF2

Column: pcbi.1010761.s009.xlsx-Epi_GEMs-V5731
Genes (37): CEACAM6, IL1RN, DOCK11, NEU3, ZNF699, CLDND2, TMEM45A, HBA1, PCBP3, ZNF254, SERPINB3, CCL3L3, NTRK1, ANKRD55, YPEL4, CIMIP2B, TESC, TAS2R4, FPR3, CSTB, STXBP6, DES, MMP10, RHEX, TRAF5, SFMBT2, NBPF15, FPR2, PRRX1, AMPD3, TFR2, HSD11B1, CYSRT1, SLFN13, CD27, APOD, KLHL17

Column: pcbi.1010761.s009.xlsx-Epi_GEMs-V5732
Genes (38): MLLT11, SMIM22, KLHL17, CD2, FAM184A, ADGRE1, FPR3, ZFAND4, VNN2, CD300C, ZNF665, PLAG1, MYO5A, SEC31B, SNAPC4, ICA1, GPR82, PI3, NINJ2, TOR4A, GPX1, TIGIT, S100A9, ICOS, GASK1B, DLC1, LRRK2, WNT2, PRKACB, ZFP82, AEBP1, ENO2, BHLHE40, KCNE4, SELENOP, NOD2, DES, PRKCB

Column: pcbi.1010761.s009.xlsx-Epi_GEMs-V5733
Genes (43): GATA2, FCMR, TMPRSS11A, IL24, TFEC, SEPSECS, LRFN1, KCTD7, PLD4, ZNF546, TMEM156, FCER1A, ESAM, DTHD1, MEI1, FCAR, FFAR2, VNN2, CYBB, ZNF845, XBP1, VIPR2, GIMAP6, ALDH3B1, GFI1, PDGFRB, KLHL17, TREM2, GPR18, ISG15, ADAM12, CRTAM, TRAT1, GGT1, IGFBP7, SETBP1, MS4A2, ZNF583, SCN3B, KLK6, COL6A2, POLR3A, TUBB2B

Column: pcbi.1010761.s009.xlsx-Epi_GEMs-V5734
Genes (38): KCNMB3, LTF, ZNF510, FBLN7, KCNJ8, ZIK1, PIEZO2, BATF, SPMIP4, GPR27, FXYD2, ADGRL2, SPNS2, YJEFN3, CR1, CD83, FAM162B, CD3G, AP1S2, ACP3, COL8A1, KLHL17, CDH5, PTPRN2, SLA, SPNS3, CHIT1, DKK1, MSMB, CDH11, PLEKHB1, COL4A2, HDAC9, GPR132, CSF3, F5, SPINK5, CMTM2

Column: pcbi.1010761.s009.xlsx-Epi_GEMs-V5735
Genes (35): FDCSP, ACRBP, SSH1, ASAH1, RAPGEF3, AKAP12, PID1, CLEC4D, MYL2, KLHL17, IGFLR1, KCNE4, DOK3, ARMH1, MRPS24, IRAG2, LAMA4, MAN1C1, C2orf42, KCTD7, SLCO2A1, CLDN5, MAN1A1, CXCL13, CXCL5, PTPN22, NPC2, PATL2, SPI1, CRABP2, ADGRL2, CDYL2, C19orf38, LRRC8C, STXBP2

Column: pcbi.1010761.s009.xlsx-Epi_GEMs-V5736
Genes (37): RAMP1, ODAD3, RGL4, HVCN1, ENTPD1, PYHIN1, MMP12, SARDH, AKAP12, LMTK1, IL26, ZNF708, CCDC3, KLHL17, NUP210, DEFB4A, CD36, RIC1, ZNF684, VIPR2, GZMA, DMGDH, RBP5, RUBCNL, SLC7A11, CLDN3, CTC1, CYP3A5, ST3GAL6, LIPH, SLFN12, ZNF284, A2ML1, KIF21B, CD2, SLC51A, H4C3

Column: pcbi.1010761.s009.xlsx-Epi_GEMs-V5737
Genes (33): KLHL17, PAK1, POSTN, SAT1, AGR3, CXCR2, RGL4, VIM, WNT10A, CAMK1, GPR146, PDE6B, DCP1B, HAS1, RECK, PADI2, MESP1, FBN1, SELL, APOD, C20orf204, PHLPP2, CNNM3, TM4SF1, USP21, FSTL1, KIF13B, APOBEC3A, PDGFB, PECR, CFL2, MICB, HDC

Column: pcbi.1010761.s009.xlsx-Epi_GEMs-V5738
Genes (37): ZNF563, OLFML3, SGPP1, CYP27A1, STAG3, SERPINB7, TNFRSF11B, RAB39B, KLHL17, ZXDA, NR2F1, ARSG, GABRP, GSPT2, PLAUR, CD86, MMP7, TSC22D1, BICC1, ZEB2, ICOSLG, NATD1, ZNF160, SLA, CCL19, KCTD21, RGS1, C1QA, COL1A2, SPN, IL1R2, DOK3, OLFM2, NKD2, ZNF773, PLAC8, ZNF445

Column: pcbi.1010761.s009.xlsx-Epi_GEMs-V5739
Genes (40): CHN1, CFP, MAN1A1, SPRR2A, IFI30, PBX4, ITGA1, DNAAF1, KLHL17, CHRNE, WDFY4, OLIG1, IKZF4, RBL1, TDO2, SH2D1A, DRC2, JAML, CCN2, MRPS24, DGCR6, CXCL17, LAYN, OLFM2, ZNF569, ATG9B, CCDC170, COL1A2, SLC1A7, PLCB1, MYCT1, TMEM192, LRRN3, P2RY14, NPDC1, MARCKS, NLRC4, ERP27, LILRA1, OLFML3

Column: pcbi.1010761.s009.xlsx-Epi_GEMs-V5740
Genes (40): NOD2, LRP3, KLHL17, TPSAB1, EBF1, LGALS2, EGR2, C16orf54, GPRASP1, GSDMB, DRAXIN, TNFAIP2, ATG9B, TKTL1, TTC9, ZNF43, TAL1, HPGDS, ENPP4, ZNF740, EMB, HRH2, SLC16A13, SULT1A1, CPNE5, COLGALT2, RHPN1, DPF3, TTLL3, SPON1, GPR55, SOD3, PTX3, CCR4, TAF1A, PTGDR, CPAMD8, LGALS1, ZBTB14, NLRP2

Column: pcbi.1010761.s009.xlsx-Epi_GEMs-V5741
Genes (39): LGALS2, CLCA2, HSF4, TREM2, GGT1, OTOA, CLEC4C, F2R, TSPAN32, RPS3, PDE6B, FBLN7, KIR3DL1, DPP4, ABCD2, SLC25A42, SELL, COLGALT2, CCR10, HACE1, A2ML1, STS, PCSK5, IL33R, KLHL17, SERPINE1, SDS, ATP1A3, NNMT, LILRB4, RAPGEF6, PTGDS, MFAP4, CX3CR1, TBCCD1, VSIG4, EPCIP, ANKRD44, GAB3

Column: pcbi.1010761.s009.xlsx-Epi_GEMs-V5742
Genes (39): SSTR3, ZNF595, ZEB2, BCKDHA, AOC1, LY96, CELA1, FGD3, HSD11B1, KIR3DL2, PARD6A, WDFY4, FES, KLHL17, COL13A1, CD200R1, ZMAT1, ACSM3, TMEM176A, FLT1, SARDH, CLCA4, DYNLT2, TTC13, KLHL6, L3MBTL4, ZNF814, SPON2, TNFRSF9, ZNF792, NKD2, GOLGA8Q, MICAL1, ZNF529, GALNT7, NTRK2, JCHAIN, FBLN7, RGS16

Column: pcbi.1010761.s009.xlsx-Epi_GEMs-V5743
Genes (40): ELF3, CSGALNACT1, ZNF675, IKZF3, ERMN, AKR1B10, NSG1, PRR5L, GPC3, CD300E, NTRK2, MAN1C1, KLK10, EBLN2, PECAM1, PDLIM3, MAN1A1, FRY, POLR3A, ADGRF1, SPRR2G, TAGAP, NEXN, C2CD4B, RPL23A, KIR3DL1, ALOX5AP, VNN2, PRDM1, FBP1, IL2, NFAM1, TOR4A, MYO15B, ZNF335, IVL, KLHL17, BRF1, PIF1, ACAA2

Column: pcbi.1010761.s009.xlsx-Epi_GEMs-V5744
Genes (42): RASA3, SLAMF7, CAPS, GMPR, KLHL17, CHSY1, GGT5, ZFP82, NR2F2, TIPE2, CD1E, SEZ6, FCER2, TMEM182, ZNF28, EMB, TMEM106A, RIC3, DUOX1, DUOX2, RFTN1, TSHZ3, CHIT1, S100A6, RAB39B, ARSB, ZNF484, ITGA1, HTRA3, MYO7A, CRACR2A, TWIST2, ARHGEF11, ZNF510, GNLY, TMEM156, CD27, C1QTNF3, NPDC1, CTLA4, BEX5, FCN1

Column: pcbi.1010761.s009.xlsx-Epi_GEMs-V5745
Genes (42): NRGN, PABPC1L, RDH5, LCN2, C1orf54, HFE, SPRR2B, CCL13, KCNE1, LDB2, SPINK6, MYOM2, CLEC10A, PCNX2, RCAN2, FCGR2B, DIRAS3, ZFAT, GPR171, SPP1, APOBEC3D, PLVAP, CD244, SLC7A11, ACAA2, LIN37, TP53INP2, ZNF275, PTGER2, MATN3, KLK5, PRDM15, IL12RB1, ENTPD1, DIPK2B, KLHL17, SHISA2, FGFBP3, KLHL15, FCN1, PCDH1, PLAG1

Column: pcbi.1010761.s009.xlsx-Epi_GEMs-V5746
Genes (39): ZNF563, HOXB3, KAT2B, DOK3, LIF, CR2, CKM, SLC43A1, KCNG1, GPR171, INPP5A, CXXC5, ZNF384, LPAR5, RETN, MASP1, ZNF43, SRGAP3, ATF5, TTN, RHEX, RASGRP1, LRRK2, LRP2BP, SLAMF7, ZNF775, KLHL17, APLNR, MATN3, GDF15, SLN, CFP, FAXDC2, CALD1, ADGRF1, FCAR, NAP1L2, CCL7, INPP4B

Column: pcbi.1010761.s009.xlsx-Epi_GEMs-V5747
Genes (38): IL17A, CLDN7, CXorf65, TAS2R4, VPS33B, PAK1, RASA4, FCER1G, DUOXA2, SEMA7A, PTGDR, ACTB, SNX10, TNFAIP6, GSPT2, EFEMP1, KLRB1, ACE, PTGIR, DCN, CPT1A, PAQR6, KLHL17, TNNC2, NUP210, ZNF678, FAIM2, ZNF256, STXBP2, CCL22, PLXNC1, KIAA0513, PLEKHB1, SLA, PIF1, TWIST2, LGALS2, CCL17

Column: pcbi.1010761.s009.xlsx-Epi_GEMs-V5748
Genes (35): CD247, FRAT1, DRAXIN, RAMP3, SCT, KYNU, SORBS2, ZNF493, CCL11, ZNF253, KLHL17, ZNF775, TLR4, FAR2, CES4A, BNC2, CLSTN3, HK3, PRSS27, C1orf21, ZNF583, GALNT7, HDC, SLC36A1, ZNF287, CPNE5, RBKS, CD79B, CD81, DOCK10, SAT1, CD244, ZHX3, TWIST2, LRRC32

Column: pcbi.1010761.s009.xlsx-Epi_GEMs-V5749
Genes (38): USP35, MYBL2, LMTK1, RTN1, F8A3, CCL20, GPRASP1, MGLL, KIR3DL1, CSTB, SELL, ZBTB25, CLDN4, GPR55, CD209, KLHL17, INSL3, ALOX5AP, FHL1, MAFB, ZNF844, APLN, GNGT2, PRKCB, GRN, RRAGD, CEACAM6, SRPX, PLAC9, FCRL3, GTPBP2, TNFSF15, TMPRSS6, ATP2A3, TPSB2, SETD6, HVCN1, RCAN2

Column: pcbi.1010761.s009.xlsx-Epi_GEMs-V5750
Genes (32): TNFRSF21, NTNG2, NPPC, MAN2A2, KLHL17, KRT75, FAM177B, SMKR1, ANGPTL2, RPA4, SLC16A11, RLN1, GCNT4, ZNF736, ZBTB32, SIT1, THEMIS, SHD, NFAM1, MYOM2, RNASE2, ADGRF5, NBPF3, BEND7, RNASE1, UPK1B, LIPT2, ATP7A, SHISAL2A, ZNF844, RPS29, ATP1A3

Column: pcbi.1010761.s009.xlsx-Epi_GEMs-V5751
Genes (39): PDGFB, SP140, ASPHD2, SCIMP, ZFP14, APBB1, MATN2, PRF1, VCAM1, ZNF844, CD14, SYT5, FCGR3A, AIF1, CD3G, KIR3DL1, SHROOM1, KIF19, KLHL17, CEACAM4, ADCY4, SEMA7A, HP, DUSP23, CD27, WNT10A, NPIPB5, GPX3, ZNF347, TNFSF15, SYNJ1, S1PR2, CD38, ATG14, PPP2R2B, SERF1A, LILRB1, SLC27A2, B4GALT5

Column: pcbi.1010761.s009.xlsx-Epi_GEMs-V5752
Genes (35): CD180, INPP4B, CALD1, SLC45A3, HSPA1L, SLC2A3, ZNF569, LUM, ADH7, TMOD1, LIF, KLRC1, KBTBD11, TREM1, STRIP1, CD7, RGPD5, IL36RN, PROSER3, KLHL17, TDO2, MAN1A1, STRADA, IL12RB1, RADX, SNED1, PTPRE, RHOJ, PF4, APOE, S100A6, LAG3, CST7, DLC1, MILR1

Column: pcbi.1010761.s009.xlsx-Epi_GEMs-V5753
Genes (40): PABPC3, CDAN1, ZIK1, MMP23B, A2M, CCRL2, FCRL1, FAM177B, MAP1LC3B2, KCNG1, CD163, RETN, LGR6, ABCB1, PRRT2, CD7, CHST2, TMEM273, FOLR3, IL32, ARAP3, PTPN22, PDGFB, GPHRB, PDE6B, LEF1, KLHL17, OLIG1, ZNF525, TNRC6C, NFATC2, ZNF563, C18orf32, PMP22, SULT1B1, MPV17L, PDE9A, ZNF43, TSHZ3, SDS

Column: pcbi.1010761.s009.xlsx-Epi_GEMs-V5754
Genes (35): SATB1, ATG2B, HTRA3, KLHL17, POU2AF1, HOXB4, OLIG1, SGPP1, LUM, AZGP1, KIAA0513, SPON2, LRRC7, TOX2, RAB11FIP1, LRRN3, ADGRG3, NLRP2, LFNG, ZNF440, LCE3D, LAX1, C12orf42, LIN7A, AMY2B, RDH5, ANTXR2, ADHFE1, DLC1, NFATC2, MMP14, GJB6, PCBP3, IL36RN, ANGPT2

Column: pcbi.1010761.s009.xlsx-Epi_GEMs-V5755
Genes (36): ZNF879, CADM1, KLHL17, IFFO1, FTL, GPR183, APOD, GPX3, CACNB1, ARID3A, SYT15, LRRC17, CPNE5, ARHGAP11B, AFF3, USP18, CEMIP, DFFB, BRICD5, DPF3, AMIGO2, RASSF6, IL12RB1, SPARC, FCN1, FNDC1, ENHO, CXCL12, RPA4, IL3RA, CD36, PDGFB, PILRA, SPP1, LRRC69, CA9

Column: pcbi.1010761.s009.xlsx-Epi_GEMs-V5756
Genes (38): FUT7, TMEM204, CD36, MEOX1, HOXB4, CPNE8, HDC, GDPGP1, CD2, VILL, ZNF682, GPR183, TSHZ1, HAMP, BEND7, AJM1, SERPINB7, HOXD8, H6PD, KLHL17, C5AR2, F8, GJB6, CALML3, SCG5, FAM25A, CXCL12, ALDH5A1, YPEL1, TYROBP, ZNF169, MCF2L2, ZNF701, ZNF430, SDR42E2, NAMPT, EID2B, ZNF841

Column: pcbi.1010761.s009.xlsx-Epi_GEMs-V5757
Genes (37): KCNE1, CEMIP2, PIK3CD, CCDC141, LOXL2, IL18RAP, SLC7A7, ABHD15, ZNF583, CLCA2, ANKS1B, HAL, SLC49A3, MTG1, SPON1, MYCT1, SLAMF6, H2AC20, FRS3, LEPR, SEC31B, KLHL17, CARF, CD3G, ANGPTL2, LRRC32, GCNT1, PDE2A, CLDN14, HVCN1, TMEM106A, ZNF296, SLN, KIR3DL1, DIRAS3, ZNF738, UBASH3B

Column: pcbi.1010761.s009.xlsx-Epi_GEMs-V5758
Genes (37): SFRP2, KBTBD8, NKD2, ZNF41, CUL9, NRGN, ACKR4, MFAP4, KIF19, TWIST2, NFAM1, KIAA1958, INPP4A, KLHL17, GUCY1A1, ACAA2, PDCD1, MCEMP1, CDYL2, SULT2B1, STAMBPL1, FAM162B, CXCL11, PLPPR2, SPRR2B, RTN1, LMTK3, FCRLA, ZNF253, ZNF546, VAV3, SPRR2E, TM6SF1, IL18RAP, OSGEPL1, ZNF615, F5

Column: pcbi.1010761.s009.xlsx-Epi_GEMs-V5759
Genes (42): OLFML2A, COL5A3, ZNF354B, CCL3L3, SLC49A3, LRRC2, AKAP5, ZNF320, KLHL17, TNIP3, ZNF563, ACBD4, KANSL1L, COXFA4L3, GNG7, FRS3, KLF12, DSC3, MUC16, SLFN12L, AKR1C3, ANKRD35, PIK3R5, RAB29, GNG8, AMIGO2, SLCO2A1, TMEM140, ITGA4, DNASE1L3, ASRGL1, PTHLH, IRF4, COL7A1, C20orf204, TUBB2B, MATK, ZNF708, FMOD, CTSB, KRT78, PPP1R16B

Column: pcbi.1010761.s009.xlsx-Epi_GEMs-V5760
Genes (39): LTB, GBP5, NDOR1, RHEX, CCL21, KLHL17, ZDHHC2, CAMK1, ADAMDEC1, BATF3, RAP1GAP2, KLRD1, HOXB2, CIITA, JHY, C10orf95, FZD3, IL1R1, AMT, MROH8, FCRL2, PBX4, MME, MSLN, SPINK2, LAIR2, TOX, KLRC2, TLR10, FBP1, DHX58, FBLN7, RASSF2, POSTN, LRRC26, OTUD7A, HAMP, BICC1, LCE3D
